Paper: PMC7033493
Source: Rummagene, which extracts columns of genes from supplementary tables. Genes are given as human symbols even where the study used another organism, and not in the table's order.

Column: fonc-10-00037.nxml--Gene
Caption: tend to be with the same HCC editing type, with few exceptions (Figure 4B, **Table 2**)  Several HCC-related RNA editing sites located on the same genes with the same editing patternsMDM4DHODHJRKGINS1ALDH2SPC24SERPINF2APC2ZNF517MOGAT2MAVSHINT1ZNF814TTC9CTRIM56RP5-1061H20.4POLR1ANPLOC4MOGAT3METTL7AIPPHAVCR2HAMPFADS2DCAF16ADAMTS13
Genes (25): MDM4 POLR1A MOGAT3 HAMP ZNF517 DHODH HINT1 HAVCR2 GINS1 SPC24 TRIM56 KLHL27 ALDH2 JRK NPLOC4 TTC9C SERPINF2 APC2 MAVS MOGAT2 DCAF16 FADS2 ADAMTS13 ZNF814 TMT1A
